Paper: PMC3214051
Gene lists read by software from the paper's tables and supplementary files (Rummagene). Names were converted to human gene symbols, whatever the organism studied; row order is not kept.

Column: pone.0027110.s002.doc-0-Unnamed_16
Caption: **Table S2**  PAINT analysis of enriched Transcriptional Regulatory Elements (TREs). PAINT v 3.9, containing a database of promoter sequences (UpstreamDB) constructed for all known and putative annotated genes in the Ensembl genome database for Homo sapiens, version 49, cross referenced with Unigene build #213 was used for promoter analysis Statistical significance for TRE overrepresentation was set at p<0.05 with additional filtering performed by setting the false discovery rate (FDR) at 0.3. N: enriched in rottlerin treated normal fibroblasts; S: enriched in rottlerin treated SSc fibroblasts; B: enriched in rottlerin treated normal and SSc fibroblasts.(DOC)  Click here for additional data file
Genes (35): NREP, DIRAS3, CPEB4, CHAC1, COG6, CLIC3, AHNAK2, DNAJB9, REDIC1, CARHSP1, ATP2B1, COG5, CXCL6, BNC2, CAMK2D, ADTRP, ASF1B, CD55, BCAT1, LRIF1, ARG2, CXCL12, DDIT3, ARL4C, SUCO, CSGALNACT2, AP1AR, DCAF17, BNC1, COX15, DDIT4, CTH, ALDH1L2, COL13A1, BIRC5

Column: pone.0027110.s002.doc-1-Unnamed_16
Genes (34): HELLS, HUNK, GINS2, JARID2, DUSP6, GFPT1, SYBU, HSPA13, NIBAN1, EAF2, HOMER1, GNPDA1, GAS1, LRP8, LGALSL, GRPEL2, HSPA9, ELOVL6, HSPA5, KDSR, DYRK3, GADD45A, CXCL8, GINS4, FTH1, GNA13, GPT2, KCNG1, HERPUD1, GDF15, EXO1, GBP1, GALNT2, IGDCC4

Column: pone.0027110.s002.doc-2-Unnamed_16
Genes (37): NRP2, MT1X, RCHY1, MSC, NUSAP1, MT1F, PLAUR, MTHFD2, MTSS1, PTGS2, RIPK4, PHGDH, NCAPG, RAB33A, PCDH18, MKNK2, NHLRC3, MFHAS1, PHLDA1, NRBF2, NPC1, NAMPT, SESN2, PTER, NUPR1, OSBPL8, MXD1, RMND1, PAPOLA, METRNL, MCM5, RCAN1, ROGDI, PCK2, RAB29, MCM4, PPM1K

Column: pone.0027110.s002.doc-3-Unnamed_16
Genes (37): SQSTM1, STX3, TEAD2, TGDS, TGIF1, SHMT2, TRIM25, SLC2A13, UHRF1, SLC31A1, WARS1, SLC7A5, SLC1A4, SSBP3, TRIB3, SMYD3, XPOT, SLC7A11, SHROOM3, TRPA1, ZBTB21, SLFN5, WIPI1, UAP1L1, VEGFA, WBP2, TCF19, TNFRSF19, SLC25A36, TMEM38B, TACC3, SLC38A1, TCF4, SLC6A15, SLC3A2, CCN4, PRELID3B
